Paper: PMC6018169 (part 1 of 3)
Source: Rummagene, which extracts columns of genes from supplementary tables. Genes are given as human symbols even where the study used another organism, and not in the table's order.

Column: 41598_2018_27376_MOESM4_ESM.xlsx-Supplemental_Table_3-symbol_A
Caption: with age indicating different response patterns of the transcriptomes between depots, with 2274 and **3**  Dataset 3
Genes (2204): MEA1 SNCG TOP2A TRIM27 LAYN UBQLN1 ANGPT1 RPS14 SLC25A42 GPHN BAZ2B KLC1 CLINT1 CYRIB WSB1 PAIP2 MRPL54 RMND5A SERP1 MFAP5 UQCRB RBM26 NDOR1 TAF3 COPB1 AKT3 RAB10 VIM PPFIBP1 GRAMD1A GAS2L1 ETV3 NTAN1 TSG101 COL13A1 PRDX4 KLF9 ACOT8 SEZ6L2 NDUFS6 PDE10A CACNA1A CHPT1 PHC3 NSA2 STRN3 ARHGAP35 CLCN5 GET3 NFATC3 SON BCAM CTCF XRN2 ARID1B ITFG1 PAM REX1BD NAE1 ATP6V1A EXO5 RASSF5 JUNB GTF2A2 IPO7 CCM2 MIF ENPEP MRPL43 TRMT2A FBXW11 RASSF6 FZD8 VCL RPS25 PPP2R2A PHPT1 TIMM50 CALU CPD TSPAN3 ZFP36L1 HSPA14 TOR1AIP2 PGP TBC1D19 SLC11A1 DLK1 USP9X FRY JAK3 TRMT61A FGF13 TTC36 AAMDC CITED2 SLC25A4 XPNPEP1 PRB1 PPP5C FAM193B L2HGDH DHX32 TMEM63B ZCCHC2 JUND GPC4 KLF7 SLC22A14 ELK1 MOSMO FBXL17 SLC33A1 PRKG1 SERPINF1 GOSR2 UFSP2 THTPA ANKRD13C BPNT1 H3-3A DYRK1A KRTCAP2 FIGN GLYR1 ING1 TFRC POPDC3 BACE1 TGFB2 PHB1 PBX1 LAMA2 SNN UBA52 SRI NR3C2 ZNF706 TSPAN4 PHF2 ADK FGL2 AMN CELF1 ALX1 DYNLT2B API5 THAP7 PLEKHH3 BCL9L NACAD TUBB3 NTNG1 PTPN2 GSN ATL2 DNMT3A GOSR1 EGR3 PLCD1 MEF2D SEC61G SPTAN1 DNAJC7 LRRC41 PRPF8 TXNDC17 DAG1 RRAS ADM2 ILRUN SMG5 TARDBP TMCC1 EPHB4 KDELR3 TSPAN9 VPS39 HNRNPUL2 BRPF1 CREB3L1 IDH3B ELOVL5 CDK17 MAP7D1 ATXN2L CD2BP2 ATG7 SPRED3 CNPY3 TLNRD1 INKA1 NUP188 DPP4 RHEB NFIA ZCRB1 GIPR SYT12 CDK8 PSMC5 HOXA3 RNF220 KLF4 M6PR SORBS2 ZFAND3 BRD4 ZNF628 ACAT1 TOB2 EPS15L1 SLCO3A1 SLC4A4 TNIK TUBG1 ZNF688 FDX1 NPTX1 SELPLG PRR13 KDM6B NADK2 UTP23 GFM1 TIMM23 TLK1 COL1A1 CLTB RPL38 CSTF2 EPRS1 UPF1 CLUH SFN ASL EIF3H UBAP2L ZNF76 SSR1 MYOZ2 VEGFB PPARD ELOB CLTC MDH1 PACS1 GLS ATP2A3 ZBTB4 RBM27 SMARCA2 BCS1L PRB3 ASPNAT MED6 MED21 MRPL12 PRDM4 CZIB POLR2E CNKSR2 H2BC9 CRTC1 DCAF7 PLXNC1 CLPP NLK TAGAP RAD23B REEP2 SLC25A28 NDUFB2 PDLIM7 SFPQ FIP1L1 NBPF20 SHQ1 C6orf15 CASK RPL37A CHTOP WDR83 CAMK2D ZNF331 DNAJC1 STYX GKAP1 CSNK1E ZBTB47 STK35 SNF8 PDHB PRSS36 FARS2 TMSB4X CDH24 CSK HSPA9 ARK2N MTCH2 DGKA SHMT2 MCRIP2 ZIC1 ADRA2C POLR1H NCOA2 FLNC GDF11 DDOST PSMD10 TOMM20 CHD4 YTHDF2 GNG2 BAZ2A MPST MTSS1 FNBP1L FXR2 NOVA1 UBE2J2 THBS1 CACYBP BCL2 SOX5 EIF3G NAA60 STX8 TSEN15 CSDE1 PHF23 NPAS3 RALA H2BC3 ELL2 ATP5MC3 SECISBP2L NRM FH UBA1 MARK3 SNRPA PHF20L1 EPC2 RNF103 CUEDC2 MTFMT LENG8 CHRNA4 DUSP8 DMD PIK3CA NSD3 KCNH2 MYCN LAMA4 ACVR2B PDLIM5 SOBP SKIL TNNC1 ZNF787 DPH6 COPS2 KCNIP2 RAB2A AVPR1B HNRNPR EDNRB JAK2 BRF2 FMR1 KANSL1 COL1A2 PLAA WIZ CTDSPL THAP4 SET AP4B1 RBFOX1 DPM1 ARHGAP21 PPM1H DAB2IP ABHD17A TMEM179B SH3PXD2A MYCBP2 WDR45 TM9SF3 ZZZ3 PAM16 SELENOT PAQR4 MUC6 HSD17B8 RAD21 USE1 TNNI3 COA7 ENO1 HOXC4 PPIF RPS21 CISH LRRN3 LMBRD1 ARID5B UNC5B HIPK2 UQCRFS1 ST6GALNAC6 G3BP2 BAX PPP6C AIFM2 TXN2 VIPR1 PTP4A2 ACTR3 CHCHD2 U2SURP HIPK3 USP11 GLRX PSME4 RPGRIP1 NDUFA6 SDHA FN1 CRIP2 SLC16A8 PCNX3 CASZ1 TCF21 HMGB1 SLC27A2 DIPK2A CSRP2 NUP58 MFF PRDM11 RABEPK CDK14 SMC3 MEIS1 RPLP1 CYGB UQCR11 ABHD4 NRXN2 IRF2BP2 COX4I1 SRD5A2 KDM1A PELO NPR2 NREP CBX5 LSM7 FOXP2 GPX1 POLR2J FASN CTDSPL2 MEDAG VPS29 CLDN15 TJP1 FKRP MTAP RAB40B PTPRD PLA2G12A USP34 BRD9 FOXO6 ATP1B1 LIPT1 CEP250 PUS10 TLK2 RBBP6 HDGF RUNX3 ZNF574 PDK3 CHCHD10 SUMO4 SAT1 RBM5 ARF4 LASP1 RCL1 NT5DC2 SRPK2 RFX7 UCP1 NEO1 BCL2L1 ACVR1B PPP2CA ACADVL FNDC5 NQO1 CAND1 ZC3H4 RHOA COX5A PEA15 GPBP1L1 SZRD1 ARSK PPARGC1B TXLNG HDAC8 ANO9 MAPK6 ITPA DDRGK1 PEX16 H2AC25 SNX22 WDR83OS PRLH TEF S100A4 POLR2F SERBP1 LZIC CKM NPFF DNPEP FKBP3 NSMCE2 PRPF3 PCGF5 PHLDB3 CD6 CCNI MBD6 EGFL7 ACTN2 DEFB124 DOC2B COPZ2 THRSP CRYAB TPM4 UXT UGP2 CUL5 N4BP2L1 CAMTA1 MEF2C YBEY WRAP53 UBR1 COX6A1 NR1H3 RNF44 SUCLG1 NAAA CASTOR1 CTSW TNRC6B PLXNA1 KIF19 DESI2 ATP5F1E NRIP1 COQ7 KAZN INO80B XAB2 PSMA3 TNS2 UBE2D2 IDH3G EPC1 C11orf58 CFL1 CTSG KCNMA1 GNAS FUOM JADE1 MRPS34 TMEM260 VAT1 PEBP1 EZH1 DDX1 TMEM178B SFTPC KLHDC3 TANC2 FUBP1 GTF2IRD1 DMRT2 ZNF696 MED14 BCLAF1 NUDT17 BBS2 NTRK3 DNAJC19 GET4 DLGAP4 LIAS ELK3 PET100 CASR DMAP1 PPP1R12A SUPT20H UBE2K BZW1 UBXN1 RPS5 ARHGAP23 ABCB6 PABPC3 PPP1R16B BCAP31 NDST1 FBXL18 KDM2A ZNF148 CISD1 SPRN YWHAZ MAT2A CRLS1 NEK1 ZSWIM6 EBF1 CDIP1 NBEA SH3GLB2 BMP7 FBXW2 TPGS2 ILF2 ZFPM2 TP53BP1 TMEM62 NNT SPATS2L PUF60 GPR22 PSMA7 PRKACA CAMTA2 KCNJ4 SCAF4 DCN FOXN3 ATP5MG ABHD17B PHF10 IRF9 DPEP3 COA8 RPS9 GNAQ MARCKS NUCKS1 PPM1G SEMA6D YTHDF3 TMEM33 PABPC1 ZBED5 ZBTB18 H2BC12L OS9 LNPEP CTNNA3 GABRR2 VWA3A SYNCRIP NRP1 PPP1R15A SPRR1A YIPF4 ADIRF EIF4G2 CRISPLD2 FRMD4B UBE2NL TFAM SDC2 NRBP1 ZNF548 NUFIP2 UBE4A NACA ABHD11 DSTN ZFHX4 MMP2 BTG1 USF2 COPS6 SEC63 SLC38A2 TMEM132A TCF20 LUC7L SRL CDKN1C H2AZ1 FCRLA PDCD6IP TMEM256 CSNK2A1 RPN2 RELN SSBP2 PKP4 PDE4DIP FLNA DHX15 IQSEC3 NANS HLA-DPA1 RWDD2B MAP3K10 HNRNPLL TDRD7 TNNT2 BTF3 ADSL CWC15 FZR1 MPC2 RBM42 SNCA CNOT1 EEF1A1 CEBPB HIBADH PSMD8 GRIK3 ACOT11 UBE2G1 NRG1 GMPS PSMC6 NDUFS7 FGFR1 TACC2 PNMT TUBA4A PSAP TARBP1 ING4 HSPB2 PCBD1 TCAP EMC6 STXBP2 RPS4X TOE1 RUNX1T1 PPP1CA CHD7 TMEM184A RHOB ABHD5 RBM14 PAPOLA SMARCC2 AARS2 IPO5 HNRNPU ID3 RPS27 MARK1 CHMP2A CKMT2 NECAB3 UBR5 HNF1A PPP1R1A TTN NCR2 KBTBD2 MMP16 HAUS1 ALDOA STRA6 GM2A DCUN1D3 SMURF2 TSACC RHBG RNF139 CNOT7 ID4 COG4 IRF2BPL NFYC ALG5 SLC29A2 MYBPC3 NICOL1 EFNB1 HDAC5 TRIP12 FNDC3A AP1S2 GOLGA2 TNPO2 DPT IFT38 RRAS2 PHLDA1 EIF3D MEF2A LSM8 NKTR PDE3B PPIA GPM6A ARPC3 DMAC2L BLOC1S1 ITCH TENT5A COL5A2 FOSL2 LMNA CKB INHBC PSMA1 PAK4 MEX3A RPS10 KCNH1 ARID1A DUSP10 HSP90AB1 SRRM1 CYB5R3 DUSP1 MTF2 UBFD1 PPP1R12C CPNE8 RCOR3 HDAC9 FOLR2 CACNA1I HIPK1 COPS3 STOML2 SPATA20 NFIB EIF1AD NDUFAF5 TSPAN2 PFN1 SCAF1 NR3C1 DNM1 PPP2R1B FLRT3 CAP2 ZKSCAN5 COL3A1 MED26 FLI1 SLC25A3 H2AZ2 FILIP1L TIA1 ANKRD13B ATXN1L PCNX1 LOC730098 RSF1 NAV2 CASKIN2 SPCS3 GALNT1 NSFL1C TUBGCP2 TIMP2 EIF1B BPTF ANO4 VAPA PPP2CB GRB10 CNOT2 PIEZO1 SMARCA1 SLC31A1 PPP1CC ZNF644 POLE4 RPL3 SH3KBP1 NOSIP DNAJC14 LHX8 GHR NCOR2 PRX CSF3 PIP4K2A C6orf89 SAMD15 ATXN7 FBXW7 LBH ASRGL1 SH3BGRL3 MNAT1 DAZAP2 ELOC FKBP1A IL15 PSMF1 MXI1 SKIC8 BTG3 DPF2 TRIM3 CLIC4 EIF2S2 PRKD3 RUFY1 XDH CSNK1G3 STAG2 COMMD4 ZNF532 PTBP2 ZNF226 ACLY KLF12 ACTG1 PGRMC1 RTF1 MIER3 EPS8 ROMO1 FKBP4 HOXA6 TAX1BP1 VDAC3 GDE1 GCDH UBN1 FEZ2 CFAP100 ACAA2 ZFYVE21 DNAJB11 DPM3 AP4M1 ZNF503 RAP1B CA5B TMEM242 NIT1 PJA1 TEKTL1 MTHFR OCIAD1 MAGED1 YIPF2 KMT2A PRKACB SLC30A1 CDC14B TCF12 CHSY3 GPX4 LAS1L TMEM107 ABCF2 CCDC126 RPL23A FLOT1 CARHSP1 ZNF513 PIN4 UFD1 RNF19B CADM1 UQCR10 TMEM126A C6orf62 ALG3 GJA1 TPM1 TECR AMMECR1L SUPT6H PLOD2 PRRC2B PPARGC1A ANAPC2 FTCD KDM4A MORF4L1 GLI3 SERTAD2 HSPA12B RPL28 TCEA3 TMEM147 RBM4B RELCH NDEL1 FOLR1 CAMK2N1 LRRC43 PARP6 TAF5 SLAIN2 PEX11G PUM1 TSHZ1 LCOR RAP2C MED7 HNRNPH1 PPP1CB HHATL TAGLN ATP5F1C ZNF629 FXYD1 NUP37 MYL2 KIF5B LMO4 EMC9 DLAT NTRK2 AHCYL1 LRRFIP1 EDC4 SETBP1 CD82 FAM53C CCL24 SETD3 PSMC3 NR4A2 SRSF5 MRPL52 FKBP2 ACO2 SCAF8 ATG2A RNF31 TM2D1 TMEM232 CLK3 LMOD2 EML2 SOS2 RNASE3 SNRPC PTGR3 HUWE1 ITGAL ERI3 ARAF SLC8A1 FAU MPG BRD2 UBC MYH6 RPL36AL PSME3 FERMT2 ELP3 MACO1 HOXC6 MYLK GADD45A P2RX1 NENF PPP2R1A ATP5F1D HS3ST3B1 GSPT1 NFKBIA PARD3 TAF1 SYCP3 RUNDC3A VTI1A THBS4 CAV2 SPOP CDK7 NAMPT FBXO9 ANK1 RPS11 LAMP2 TMEM88 ACSM3 ITGB4 FOXJ3 ENDOG MSRB3 HOXC8 TAF12 TMED4 PROX1 CDIN1 AK2 VDAC2 PNPLA8 TOB1 ATXN7L1 USP13 NECAB2 CHMP5 FBXO11 UPB1 BABAM2 MYOZ1 MED25 GGNBP2 RPL36 ANKRD17 SIRT2 ATXN1 MACF1 MLPH SASH1 YPEL3 NFKBIZ METAP2 TUBB VPS28 ENAH IVNS1ABP KLF3 RBMS1 TRIM33 EXOSC5 DUSP15 CREBZF NEBL SAMD4A NDUFS3 ACTC1 CNN3 WASL CDC27 CHIC2 TSPYL2 TCEANC2 DCTN3 RGMA KRT83 MALSU1 PNN AGO1 ARHGAP20 CCT4 CHMP4B PTN PLAAT3 CDC42SE2 PSMD14 NAXE ADD1 EIF4B HNRNPA2B1 AURKB MYH7 TIMP1 NASP ZFP36L2 HSPA4 AKIRIN2 RAB24 CLASRP UBE2E3 PCMT1 TMEM208 APOBEC3G SLC25A39 YY1 DYRK2 RYBP SRF HACD1 RASA1 EIF5A CYC1 ECE1 PTGFRN HLA-A TPSG1 PCSK5 ATP2B1 SGCE HMGN3 SELENBP1 MAPKAPK3 IMPDH2 VASH2 FOXC1 IKZF4 MIX23 SDHC SENP5 AHSA1 HOXA5 DNAJA1 VARS1 KDM6A IMMP1L NAV3 AP1B1 SLX9 VWF RPL19 CDK5 ATRX SF3B1 ARF5 MMP28 CCNT2 NIPBL LSM4 TNNC2 ATP5MC1 TMBIM6 FANCD2 SLTM RTRAF CDK13 OST4 DCP1A HR RFX1 KLHDC4 SNRPB MAGED2 AP2A1 SMG7 OBSL1 KMT2D ESRRG TMEM223 ADCK2 RAD17 DUSP19 CLTA ZNF32 CAVIN1 ATP6V1F CXXC5 HSPA5 PTGER3 FARSB BCAP29 PGD YIPF5 SAR1B PGM5 TMED10 HINT2 CSNK2A2 NPLOC4 NBAS PIP4P1 RCC1 KCNN2 MAP2K5 ZNF385A GPBP1 CDK4 PRDX1 CCDC71 SELENOW EIF4G3 TBC1D17 CHEK1 SMOC1 GNG7 ELFN1 ACTN1 CHN1 BAHD1 TUSC2 LRP1 ATXN7L3B RPL11 PYGO2 BCL6 PLS3 MAPT SLC25A33 NDUFB8 SEC11A ETS2 FRMD3 AAMP TIMM17B IGFBP5 PPME1 COMMD10 NSF EIF1 POSTN SSR3 SUOX B3GNT4 CHAF1A ZNRF2 ZMIZ1 GRK2 PLN GOT1 LZTS3 PRDM12 MAPK1 CCT6A TNRC6A PIDD1 SPTBN1 MSI2 TUBA1A TMEM101 ZNF638 ATP5F1B UHMK1 MRTFB CTBP2 UBE2R2 FOXO3 RPL32 PSENEN GNG5 ZNF511 PRSS53 CHD3 EDA2R MAOA FBN1 FADS3 TPPP3 BMAL1 LGALS1 APH1A PPIP5K1 HTRA2 HMGA1 ASH1L UBE2M CEP170B ILK COX5B TUBB4B CRELD1 MRPS28 DHX30 NPR1 MFAP2 OVGP1 PLXNA2 CDK16 ZXDC CPEB2 ZFR CAPRIN2 POLR2I PPP4C FEM1C PCBP1 RRAGC PPP4R2 ADGRL2 ESD NDUFB11 ANK3 ENO3 ALKBH7 EXTL3 HLA-F DCUN1D1 RPS16 PNISR WASF2 CHST13 AKT2 RPS19 ATF2 WAC RBM15 RPL14 DNAJC10 ARID2 C11orf96 UBE2N KPNA4 TRAPPC1 C15orf61 ANKRD52 RAB5C SNRPG DECR1 CCND2 MYL4 RRP1B SNRK RPUSD1 HSP90AA1 CDK2AP2 PSMD2 RSBN1 TIMP3 PRPF38A ZNF800 LAMTOR2 THRAP3 RBM39 MCUR1 KLHDC2 RPL7 EEF1A2 RSRC1 NDUFS1 DEDD FGD2 RABL3 ATP5F1A SREK1 TWF1 RPS2 ANAPC7 SKAP2 FBXO33 ZRANB2 HAGHL DCAF11 THBS3 SOX6 SLC25A11 S100A10 SLMAP SDHB CBX4 SAP18 RPLP0 UQCRC2 POLR2G ETFB SLC12A4 HTR4 NR1D2 TSC22D1 ABCB9 LPL ARPC2 RTN4 AGO3 ZFX RPL35A MPPED2 SIK1 CCDC80 SIPA1 RPL27 DHX16 SNX4 LRRC20 JRK RAB1A ATRAID ARHGEF25 KLK7 PRODH2 PPP6R3 DHRS7 IMP4 FUS DYNC1LI2 PURA CADM3 PPP3CB TP53I11 VLDLR PSME3IP1 MRPL27 SRRM2 UROD TLE3 TRAPPC5 ME2 APPBP2 GSK3B GAD1 SLC25A6 ATP1A1 SOCS7 USP38 BCL7C TCF3 SSR2 UGCG LAMC1 CMAS WDR26 GFM2 SLC35B1 EXOC5 CERS2 RNF216 TRMT1L ZNF593 EIF3E HACL1 MBNL1 ZDHHC2 CDH11 ACP4 CNOT3 RPS18 MOSPD3 CAMKK1 EIF2S3 ABCB7 NMRK2 SPDEF SNRPD2 LARP1 PDCD2L PTH1R ZFYVE9 SAP30L IL23A ATP5MC2 DR1 LACTB PTGDS LRFN4 PICALM RBFOX2 C11orf16 MCF2L PDLIM4 EFNA5 DHPS APP BACH2 PRRC2A MMADHC SFRP1 KMT5C ACVR2A RNF13 TBC1D5 SLC39A10 GALNT16 MGST1 BZW2 ARHGAP1 ARL3 MBD5 TNPO3 ZNF205 G2E3 MEIS2 GPATCH2 RICTOR MITF SRSF7 NSMCE4A WNT7B BHLHE41 MKLN1 CHD6 PSAT1 FHIP1B SSPN AP2M1 GLIS2 INTS13 AGBL5 GAMT SNTA1 MTUS2 MBNL3 RARA RRAD CAPZA2 CAPS PRPF40A ANTXR2 ANXA2 ZNF281 RFX3 CCT3 SMAD2 SF3B6 ZNF423 UBR3 ETHE1 NAA35 COCH BECN1 MID1IP1 ANXA6 MRPS17 MTREX STAT3 PTCRA ANP32B TAOK3 WNK1 TAF15 EPOR ASF1A CNOT9 BEX3 CRYBG2 PLAC9 MAP3K1 ELL ODC1 PFDN5 CLCF1 PHF21A CELF4 STC1 CAPRIN1 RNF7 NOXA1 PITPNM2 NDUFB7 HOXB3 PPP2R5E ADAMTS19 HNRNPDL TAGLN2 CCS PRMT5 KLHL20 PDE4A TMEM120A TRIR TUFM KARS1 MOSPD1 SPEG PPTC7 ZNRF1 HDAC6 HBB HSPB1 FBXL4 DNAJC8 RPL34 EFNB2 FAF1 NDUFA12 HSPE1 COX6B1 UBL5 GRB14 ESR1 BMP2 PIAS2 MAF OSGIN2 PC MSANTD3 LTBP1 ATG101 PDE1A BIN3 TEAD1 DDHD1 AFTPH WWP1 SKP1 UBE2A HSPA12A BSDC1 PFDN2 UBE2Q1 AKR1A1 TXNL1 IGF2BP2 N4BP1 YWHAH ZDHHC5 LAMTOR1 FYN PGAM2 MTDH TAB2 CA12 UBE2C NDUFB9 FNDC3B ALS2CL ESS2 PCBP4 HOXB6 ATOSA NDUFA3 PDGFRA PFN2 NDUFA10 PON2 EIF6 STRN SLC25A1 HEY1 ZEB2 KBTBD3 SLC52A3 RHOJ ACVR1 CCDC85B KMT2E ATP2A2 STK39 SND1 PAFAH1B1 GALNT13 DTNA PSMA2 CUL3 EIF4E2 ZC3H15 RDH10 SF3B2 RAPGEF2 MOB3C H2AJ SOCS2 THOC2 NR2F1 XPO1 USP47 MCL1 PCDH10 EMC4 ECH1 KAT7 TOMM40 WASHC4 ELOVL6 WDR74 DENND4B TMEFF2 PLPP1 NONO PPP1R9A ERLEC1 HLA-DQB1 ESRRA DBN1 MZF1 CELF2 VPS54 SP2 PRSS22 MBD2 NAA15 RAB6A MLLT3 HLA-G NDUFV2 ATF7 SYS1 NACC1 PTOV1 TCF7L2 SS18 PHETA1 GTPBP1 GALNT7 KMT5B RPS15 KIAA2013 MGST3 AUP1 TIAL1 RNF10 MECOM RPL9 WT1 MMP15 MORF4L2 PPM1E CNOT4 RRS1 TBC1D20 HECTD1 HSD17B10 PCDH7 ILF3 SLC4A1 ARMC8 NIBAN2 MYH10 RWDD1 PRMT1 VCP KRAS EIF5B ARHGEF2 NFIX LMAN2 BLVRB ERCC1 PI4KB CYP2W1 RPL29 SEMA7A HNRNPD ADRM1 GLP1R SEC22B STOX2 AVPI1 BAG6 GLUL CFL2 MYL10 STK16 MRPL2 CPEB3 AP2S1 NSD1 CDKN2C SP4 PLOD3 VCAN RNF151 HNRNPAB TXN KCTD1 MAX CNKSR1 DRG2 BBLN MCEE PSMA5 FGGY KLHL41 DAP3 NPRL3 NEMF SMDT1 KPNA3 FITM1 GK RC3H2 RBP1 FAAP20 GPR27 DDX54 SLC38A10 NIT2 ANKRD40 KAT6A ACTR8 NCOA6 ABCC5 ATP5MK KDELR1 PNKP ADRB1 TBL1XR1 COL2A1 CAMK2B GSTP1 TRIM63 MAP1LC3A RBMS3 SMARCD3 RNF181 GTF2H4 XYLT1 GCAT NPM2 CABP1 TOMM22 DENR EXOC7 SLC43A2 CRCP OSM MDH2 VEGFA EIF3K GNB1L DOCK6 DHRS3 NFU1 CDH2 NF2 FASTK FAM184A ALDH1L1 CPEB4 SIX4 SNX2 HOXB5 ZNF579 PSMB5 PABPC4 CDC42 FAM162A EIF2B5 AR EIF4G1 PLRG1 RPS29 NDUFB10 ARPC4 ARPC5 CSMD2 PDCD10 DDX17 RNF38 RBPMS HIF1A FITM2 GAPDH HDAC3 HNRNPM REV3L RAB7A CYP2D6 DNTTIP1 FOS CIAO2A ATF6B RTP1 WAPL CD36 RBPJ PDE3A PTEN SNX3 PEX3 TIMM8B TPT1 SPAG7 CEP85L KCTD20 RPL22L1 KCND3 USP15 GADD45B CREBRF PUM2 PARL OTUD5 SLITRK5 ITGB1BP2 BCAN GFRA4 RPS6KA3 THRB NCOA1 UBL7 TPD52L3 ERP44 SEMA3F UNC13D PDIK1L DNAJB4 ADAMTS10 AVIL EPN1 C20orf203 BBS5 ARL6IP4 IL6ST EEF1D JAZF1 RNF168 PGK1 CTNNBL1 FTH1 HNRNPUL1 GIT1 FIS1 TSC22D2 UTP18 GSTT1 CIRBP LRP6 HADHA NDUFS2 RBM24 CHTF8 IL17RC C5orf24 KCMF1 SCRN2 ZFHX3 SRSF3 SCD SMYD1 PDE4D CHD9 PAFAH1B3 SORBS3 RAB30 ST6GALNAC4 HRC KIF2A HEBP2 SOX4 MUC8 NAP1L1 MAPK1IP1L MRPS15 POLR2L AXL NAA30 YWHAE PARP2 ASB1 FBLIM1 H2BC5 TRMT5 TP53I3 CLSTN1 LSM12 CLPTM1 ARHGAP44 DCBLD2 TRAPPC3 TFE3 SLC24A3 HMGN2 NCAPH2 SLC25A29 NAA38 MRPL55 CGGBP1 OSBPL1A CHIC1 DHX9 WTAP TRPS1 CEMP1 SUGP1 LCORL BCL11A MACROH2A1 ZNF24 TMEM230 NRN1 KLHL24 ITGB1 MYH14 ACTA1 HNRNPA1 MTMR4 EP300 IDE YWHAG ZNF582 OGT RBX1 SHMT1 SNX25 TMEM63A PDK4 CUX1 UQCRC1 N4BP2L2 AATF RLF KGD4 TNK2 MBNL2 HOXB7 PTPN12 NECTIN1 TKT AIMP1 TMPRSS6 CDC42EP3 PRR12 PSMB3 EMC3 MAPK14 GPM6B CITED1 RETREG1 PRAMEF10 QKI MORN2 PITHD1 ZNF827 KAT6B TUT4 SPEF1 KRT6B RPL24 KRT10 ATXN2 ATP5PD VDAC1 CACUL1 SNRPE SRCAP OLA1 RXYLT1 LARP4 HSPD1 UBE2B TRIM8 USP2 POLR3K SKIC2 HPN IGF1R MED12 BNIP3L YTHDC1 B3GALNT1 PTTG1 UTY PTX3 CALM1 HOXD4 PDIA3 PINK1 HOXD10 ANKFN1 ZNF362 SMARCB1 COQ6 SOX12 TALDO1 ZBTB20 CSNK1A1 ZFP36 CHST14 MED13L MRPS31 ALG12 JPH1 IBSP AOX1 IDH2 TFDP2 MRPL37 DDX27 PRELID1 CSTF3 DCAF1 NDUFV1 RAI1 ARIH1 SMTN TMBIM4 NEDD4L SYT17 AURKAIP1 TRA2B FMN2 CDC42BPA ZNF207 ITM2B DGAT2 PAPSS2 TBKBP1 TRNAU1AP PLPP3 TM7SF2 COQ8A TSKS OSER1 MCTS1 AIFM1 PPP1R14B TEX261 UBE2F HAGH RAB1B ARK2C PRDX5

Column: 41598_2018_27376_MOESM7_ESM.xlsx-Greenyellow_C2_1-Unnamed_1; 41598_2018_27376_MOESM7_ESM.xlsx-Greenyellow_C2_1-Unnamed_3; 41598_2018_27376_MOESM7_ESM.xlsx-Greenyellow_C2_1-Unnamed_6
Caption: ABHD5, DECR1 and PPARG that also regulates adipocyte differentiation (see Supplement: Datasets 4 and **6**)  Dataset 6
Genes (22): IL1RN DNAJB1 JUND GNRH1 BRCA2 AMOT CCN1 RHOB SLC7A2 ACTA1 HSPB1 KIT THBS4 THEM4 PGAM2 EFNB2 KCNMA1 DPYSL4 JUN FMNL1 XRCC2 SRR

Column: 41598_2018_27376_MOESM7_ESM.xlsx-Brown_C2_2-Unnamed_1; 41598_2018_27376_MOESM7_ESM.xlsx-Brown_C2_2-Unnamed_3
Caption: ABHD5, DECR1 and PPARG that also regulates adipocyte differentiation (see Supplement: Datasets 4 and **6**)  Dataset 6
Genes (233): NOTCH3 TNNI3 SOBP SEMA6D NDOR1 SSBP2 IDH2 DMD PDE3A KCNH2 HSPB2 CFL2 MAP2 EIF1AD ATP5MC2 RPL34 UBA52 ATP5MC1 GLS PGM5 NIBAN2 SMARCB1 KLHDC2 TNNC1 RARB TCEA3 DYRK2 NCR1 CNKSR2 NME7 TEAD2 DLAT WDTC1 RRAD UBE2G1 IMMT ZNF71 PDE4D VLDLR CADM3 SUPT3H COX5A LRRFIP1 LMOD2 PPP1R9A ADGRL3 PRPF8 FCF1 ATP13A4 EXOSC1 SYNGR1 NCAM1 ANK3 NMRK2 EPB41L3 FOXO6 SPDEF ZNF628 TTN FEZ1 ACTC1 MYCN SLMAP ARPC5L TARBP1 ACTN2 RRAGB ZDHHC17 KIF9 MMP19 CTNNA3 SNCA ADAMTS19 CBX2 UQCRC2 ELAVL2 TUBB3 MAPK8 AKAP7 MORF4L2 OSGEP SMTN SLC25A3 PPARGC1A STEAP3 MEF2C ADM2 MYH7 ATP1B1 ZNF536 KRTCAP2 PTP4A3 ITGB1 STMN2 RETREG1 TSC22D4 DAG1 TNNT2 CEP85L CRYAB ACADVL SLC25A4 PHF21A APOBEC2 PKDCC SOS1 HHATL USP28 CKMT2 STAG1 CEP63 DNAJC2 ZNF384 LAMA2 NUAK1 ABR CAMK2D MARCKSL1 ACVR1B DDX18 KCNK3 PLAGL1 ZFTRAF1 PAPLN KRTAP10-11 PPP1R12C COX4I1 NPLOC4 IL37 CEP164 MSRB3 SUPT5H FLNC MAP3K1 GPC4 PLN LIMCH1 SYNGAP1 MAPK10 NDUFAF5 RC3H2 ZNF32 MAPK8IP2 MYH6 LUC7L FKBP1B HACD1 ATP5F1B ARHGAP21 CCNE2 PIAS1 PDLIM5 PHLDB1 CISD1 VDAC2 SORBS2 XPO7 RPS6KA2 NDUFA12 LMCD1 PPTC7 KDM6A SINHCAF TUBB2A FOXC2 DACT3 RANBP1 ADAP1 BLTP1 ESRRG NRAP LHX2 RBFOX1 NDUFV2 UQCRB RUVBL2 DHRS2 FNBP4 PRKACB EGLN1 NNT SNPH RBM24 ARK2C UQCRC1 OSBPL3 EDNRA SMARCAL1 IDH3B BCS1L MPPED2 FOXO3 PPM1E BCLAF1 PDE4DIP ANK1 NDUFS2 VPS39 MDH1 EPHA7 TACC2 DSTN TRIM63 CHCHD10 FXYD1 POLR1H SH3KBP1 KCNJ4 NDUFA3 VCL TPM1 GRB14 DACH1 FGF13 OBSL1 NEBL CDH2 LGI1 IGF1R HCFC1R1 ADAM23 BMP7 FOXC1 LRRTM1 CASZ1 VEZF1 ZSWIM9 MXI1 USP13 CAMK2B CLIC4 PPP1R12A HSF2

Column: 41598_2018_27376_MOESM7_ESM.xlsx-Brown_C2_2-Unnamed_6
Caption: ABHD5, DECR1 and PPARG that also regulates adipocyte differentiation (see Supplement: Datasets 4 and **6**)  Dataset 6
Genes (228): FLNC STAG1 FEZ1 NUAK1 IDH2 MAPK10 RRAD ADM2 SLMAP OSGEP HHATL ZNF71 MMP19 IGF1R UBA52 KRTAP10-11 HSPB2 NDOR1 ZNF384 CCNE2 SYNGAP1 MXI1 RPS6KA2 WDTC1 SLC25A4 TUBB2A FOXC2 IL37 PHF21A ATP1B1 EGLN1 CTNNA3 CEP63 APOBEC2 PTP4A3 KLHDC2 ACTN2 ATP5MC1 ZFTRAF1 KCNH2 PRPF8 COX5A ARPC5L PPP1R12A HACD1 NCR1 PPP1R9A BMP7 PGM5 EDNRA UBE2G1 CLIC4 SYNGR1 RETREG1 VCL HCFC1R1 NDUFA12 BCLAF1 MSRB3 SMTN ITGB1 SUPT5H NCAM1 CKMT2 DMD ANK1 ACVR1B TCEA3 MPPED2 CADM3 TNNI3 LMOD2 SSBP2 RPL34 VPS39 NDUFA3 SOBP DDX18 LRRFIP1 LMCD1 ATP13A4 OBSL1 LUC7L PLN PHLDB1 FCF1 NDUFS2 NDUFV2 ZNF32 TACC2 PAPLN MYCN UQCRC2 KCNK3 PDE4D LAMA2 SLC25A3 MEF2C SOS1 ESRRG POLR1H EXOSC1 SINHCAF ACTC1 TNNT2 LIMCH1 MDH1 ZNF536 DAG1 TTN VLDLR VDAC2 GLS DHRS2 CNKSR2 LGI1 TPM1 CDH2 ADAM23 SORBS2 RANBP1 RUVBL2 MYH6 KCNJ4 LHX2 TSC22D4 GPC4 RBFOX1 RBM24 MAPK8IP2 TEAD2 EPB41L3 IMMT MORF4L2 ADAMTS19 KIF9 FOXC1 PRKACB RRAGB UQCRB PPM1E SNCA SMARCAL1 MAPK8 MARCKSL1 LRRTM1 PPARGC1A NME7 MAP3K1 TNNC1 CASZ1 PDE4DIP USP28 CRYAB OSBPL3 ACADVL RARB DSTN SNPH RC3H2 PLAGL1 CEP85L CFL2 MYH7 ELAVL2 HSF2 SH3KBP1 NIBAN2 STMN2 IDH3B MAP2 NRAP PIAS1 COX4I1 NOTCH3 SUPT3H CBX2 FGF13 ANK3 NDUFAF5 AKAP7 DACT3 USP13 ATP5MC2 KRTCAP2 CHCHD10 SMARCB1 SPDEF EPHA7 KDM6A DYRK2 BCS1L XPO7 UQCRC1 ZSWIM9 EIF1AD NNT CAMK2B NEBL VEZF1 FKBP1B PKDCC ARHGAP21 PPP1R12C STEAP3 SEMA6D DNAJC2 NPLOC4 PDLIM5 TARBP1 TRIM63 GRB14 FOXO3 FNBP4 CISD1 ADGRL3 NMRK2 ADAP1 ATP5F1B ARK2C PPTC7 CEP164 BLTP1 DLAT PDE3A CAMK2D ZDHHC17 ABR

Column: 41598_2018_27376_MOESM7_ESM.xlsx-floralwhite_C2_3-Unnamed_1; 41598_2018_27376_MOESM7_ESM.xlsx-floralwhite_C2_3-Unnamed_3
Caption: ABHD5, DECR1 and PPARG that also regulates adipocyte differentiation (see Supplement: Datasets 4 and **6**)  Dataset 6
Genes (215): PNN PRPF39 PTBP2 MAML3 MTMR3 KAT7 GPBP1 PPP1R16B HNRNPL INO80 NR3C2 SETD2 U2SURP MTFMT DDX17 SRSF6 CYP1A2 STX5 HNRNPH1 WSB1 CACNA1A SMOX BCL11A CPEB1 OTUD5 UBR1 CREBZF PPP4R3A PNISR SSBP3 SRSF1 USP48 TRA2B SLC25A22 CHD1 HNRNPU SIDT2 THRAP3 NASP PATZ1 ODF2L RICTOR WRAP53 GSS CD34 CPSF7 PTK2 TARDBP SLC25A28 KLF7 SPTAN1 CAMTA2 YTHDC1 CLK3 PKP4 PHIP ZNF574 RBM5 PHLPP2 THOC1 NCAPH2 ACVR2B YLPM1 TIAL1 ZFC3H1 TACC1 NRXN1 RBM39 AKAP9 CCNT2 FUS XPO1 METTL3 COG1 AKAP8L SRSF5 BIRC6 ABCC5 PSME3IP1 IQSEC2 EIF4G2 TNRC6B UBA1 RABGAP1 PRPF3 ZNF226 LUC7L3 SRSF4 MYCBP2 TNRC6A BBS2 USP34 ATF2 MRTFB PRDM4 IL23R KLK3 CADM1 NGLY1 C6orf62 ATN1 KLK4 ADGRL1 RAB24 MED14 ZBTB4 NRARP ARID4B TLK2 TNIK CHD1L LCOR MACF1 OGT ZNF608 TIE1 SBSPON TIA1 TRIM46 ASXL2 RUNX1T1 BAZ2B RASSF3 MEF2D CCDC61 FZD8 MBD5 PDCD6IP GOLGA4 EWSR1 MINK1 ENPP2 VAMP2 ATOSB FMR1 FRYL KCTD1 ZNF704 TXNRD2 EP300 SMARCA2 JMJD1C ARHGEF1 DCHS1 SFXN4 ANKRD17 PUM1 DHX15 NEDD4L NCOR2 ARID1A PPIG HNRNPA2B1 NFAT5 MBD6 SON ZNF518A SLTM RBBP6 MARK1 BUB3 ATXN2 NDRG2 CSDE1 TET2 IVNS1ABP FAM76B ZNF460 NAV2 LSM14A TMSB4Y VEGFA LAS1L ZBED5 FRMD4A RBM4B MYL10 NSFL1C EIF4ENIF1 SRRM1 DHRS12 RNPC3 TAL1 KAT6B SPTBN1 RAB11B ETV5 ICAM1 WIZ CDC42EP3 C6orf89 UTRN KHSRP NUP88 ELF2 PUM2 EED ZNF692 POLG CTCF ZNF683 ZBTB40 DGKA KRIT1 LENG8 ATL2 RBM25 TET3 SRSF7 CHD8 AGFG2 GATA6 FHIP1B ZNF326 HUWE1

Column: 41598_2018_27376_MOESM7_ESM.xlsx-floralwhite_C2_3-Unnamed_6
Caption: ABHD5, DECR1 and PPARG that also regulates adipocyte differentiation (see Supplement: Datasets 4 and **6**)  Dataset 6
Genes (212): KAT7 ZNF326 AGFG2 CSDE1 RUNX1T1 RNPC3 RICTOR DHRS12 RBM4B SPTBN1 ADGRL1 KLK4 TXNRD2 IVNS1ABP YTHDC1 COG1 AKAP8L PRDM4 SIDT2 SRSF4 PSME3IP1 MRTFB ICAM1 PPP4R3A IL23R PTBP2 NGLY1 UBA1 LSM14A NUP88 ANKRD17 DCHS1 PTK2 FUS PHIP MINK1 USP48 CCDC61 NSFL1C TLK2 UBR1 GOLGA4 MARK1 INO80 CREBZF PPIG PUM2 HNRNPH1 ABCC5 MBD6 BCL11A PNISR GATA6 SSBP3 TRA2B OGT TNRC6B CCNT2 TACC1 ATN1 RBM5 RABGAP1 KHSRP KRIT1 PRPF3 KCTD1 YLPM1 ZNF226 MYL10 WRAP53 PDCD6IP BBS2 CPSF7 THRAP3 FRMD4A SRRM1 ZFC3H1 ATL2 GSS VEGFA CAMTA2 ATOSB JMJD1C NCAPH2 FHIP1B KLF7 METTL3 ETV5 MYCBP2 ARID1A LAS1L SRSF5 TARDBP FZD8 SETD2 ACVR2B ATF2 C6orf62 TMSB4Y DHX15 NDRG2 TIE1 PKP4 IQSEC2 BUB3 C6orf89 FRYL DDX17 MEF2D AKAP9 HNRNPL SLC25A22 ZNF574 ARID4B PPP1R16B CYP1A2 CHD8 TNIK RAB24 MTMR3 FAM76B SRSF1 TET3 BAZ2B THOC1 SON PUM1 NR3C2 TIAL1 RBM39 PRPF39 BIRC6 USP34 SMARCA2 NRARP NCOR2 ASXL2 TAL1 SRSF7 FMR1 ELF2 ENPP2 ZNF608 CD34 NEDD4L MBD5 SLC25A28 SMOX PATZ1 EWSR1 OTUD5 ARHGEF1 ZNF704 POLG MAML3 NAV2 DGKA MACF1 NRXN1 KAT6B TET2 CHD1 PNN ZBED5 ZNF683 KLK3 ZNF460 RASSF3 ZNF692 SLTM WSB1 CHD1L LCOR GPBP1 EP300 WIZ RBBP6 EIF4ENIF1 TIA1 SBSPON CADM1 ZBTB4 HNRNPA2B1 XPO1 RAB11B HUWE1 MTFMT CDC42EP3 CTCF CACNA1A NASP HNRNPU UTRN LUC7L3 RBM25 SFXN4 STX5 ODF2L SPTAN1 LENG8 CLK3 TNRC6A PHLPP2 NFAT5 U2SURP ATXN2 SRSF6 EED EIF4G2 ZBTB40 TRIM46 MED14

Column: 41598_2018_27376_MOESM7_ESM.xlsx-orangered4_C2_4-Unnamed_1; 41598_2018_27376_MOESM7_ESM.xlsx-orangered4_C2_4-Unnamed_3
Caption: ABHD5, DECR1 and PPARG that also regulates adipocyte differentiation (see Supplement: Datasets 4 and **6**)  Dataset 6
Genes (1225): RPS19 TSC1 ANAPC15 SNRPD2 ERCC1 ARL8A RGS11 GATAD1 DNAJC7 ZNF652 TIPRL CDK14 COMMD4 APOM CABP1 SMG5 FKBP2 PSME3 IGF2BP2 WBP11 CSE1L VPS28 HTRA2 NFX1 PDCD11 IL23A PSMC1 MAZ SSR2 LSM4 CHMP2A GRM2 AKR7A3 CHSY3 PSMD8 PCBP2 ESRRB BRD2 PPP6R1 APP CDC5L PHLDB3 SMAD2 KPNA5 PAFAH1B3 STEAP1 PPP1R35 ABCA1 ANAPC7 RRAGC SRCAP OGDH ZNF777 BPIFA3 GSK3A DMAP1 PKNOX2 CCT4 TMED10 ASF1A ST6GALNAC6 FOLR2 CSGALNACT2 HIKESHI CD70 CHST14 C6orf15 CHD6 FBLIM1 ATP5F1E PRELID1 ZNF579 RFXAP GFM1 RPS9 ELFN1 SMAD1 HAGH THG1L CAMK1D POLR2G AFTPH ZBTB16 SIK1 PHF1 GRIPAP1 FAAP20 KLK7 NDUFB2 UBA2 RPL10A SMG8 MAVS SF3A1 HLA-A DYNC1LI2 PLPP3 RNF113A CAPS ZFPL1 COG7 NDST2 HSBP1 CXCR1 MRPL2 NMD3 TMEM59L RBP1 WDR13 FXR2 TFDP1 NRP1 NAALADL1 RIT1 ADAM10 TP53I13 LAMP2 LRP1 ICA1L PSAP ZNF532 RBM26 UBR5 HERC4 COX6B1 LARP4 SPOP TIMM50 TFEB PRB3 NARS2 BTRC EVX1 FNDC5 OASL PPP2R1A GEMIN2 PRKACA AKTIP STOML2 USE1 RUFY1 ILF3 EDA2R TNFRSF21 HDAC9 POFUT1 BCL6B PRKD2 DESI2 SMARCC2 RNF44 EDNRB RAD21 ZNF470 KDM6B CDC37L1 NCOA1 GRIN1 ARHGEF28 SYAP1 OGFOD2 CBX4 PPP1R7 FLII SRF THAP4 RPL22L1 PIN4 RPS27A RAMP1 HS6ST1 AP1G1 ZNF74 CELF1 PELO SREBF2 FAM20C PRPF38A WAC PRKCB RPL35 ARHGAP33 B3GNT4 TRIOBP TBC1D17 SNRPD1 TIMM8B TBXA2R SP2 ZNF408 MAP3K11 RPS6KB1 ZNF696 STN1 COX5B YPEL2 NFIA FCHO2 KIN SKIC2 SRM MAP3K4 PRPS1L1 RPS15A HTRA3 USP47 SUPT6H MYBPC3 GPX4 ERP29 ERI3 REXO2 ITM2C SLC19A1 CSTF2 GTPBP2 CTDSPL CCDC85B CNOT9 BLVRB PSMB2 ESD PARP2 RPL31 U2AF1 GLI3 HIPK2 RPS12 NTNG1 TFAP4 GADD45B NDUFS6 MAX NLGN2 RSPRY1 HADHA TNPO2 WDR44 XAB2 LMF2 COL27A1 ZNRF1 CYLD EPN1 NFYC DVL3 CTBP2 NSMCE4A FANCG SGF29 KARS1 CAMKK1 GTF2IRD1 MAP7D1 SCAMP2 CHPF2 MUC20 DPP8 VIPR1 DMBT1 BIRC7 MYC UBTF ARSK ETV1 UBE4B CNOT7 SEC23B NOXA1 ARHGAP35 COQ6 ERP44 ATOH8 SNTB2 MGP DGCR2 RPS6KA4 WDR74 AHCY SUFU ZBTB7A ASL SCAP DAB2IP TTLL3 PIM2 DCUN1D1 POLD2 RCE1 PTPN2 RPL24 VTI1A TAF1 TRPS1 RTF1 GFM2 PRDX5 HMGN2 PPIB PACS1 GMPS DYRK1A DCAF15 ACTL6A MPZL1 FIZ1 EXOC5 PSMD11 PLAAT2 UBL5 PC CSK ADAMTS10 RASSF5 PPP2R2A UXT RABL3 ZDHHC5 PHB1 NAA20 UBE2M PRPSAP1 ALG6 ZNHIT1 RIOK3 VARS2 TAF12 SIK3 DNMT3A SLC33A1 AIRE TP53BP1 ILF2 ASS1 PARD6G BBS5 EIF3D ARHGAP23 CTDNEP1 USP15 FGFR1 WTAP GGA2 FCER1G SPPL3 HMGN1 ACSL5 DIPK2A ODC1 ZNF462 VPS35 CCS S1PR4 INTS13 NUCLEOLIN EIF4G1 CCT2 PGRMC1 PLA2G12A RAE1 ID1 WHR1 SMARCC1 FOXJ3 RPL29 STX8 HLA-DMB CSNK1A1 RBMS1 CDK8 MAT2A NIT2 DNAJC1 MED25 TRAPPC5 SNN ELK3 CDADC1 PLCB1 FBXO8 BACH2 WRAP73 PRSS22 ARHGEF25 TAMALIN UBE2E3 METAP2 CLTA HINT2 M6PR CTSG TRMT1L STAC3 BABAM2 SEC61B NDUFB8 CTNNB1 NOVA2 PSMB4 VAMP8 CFAP410 SLAIN2 CLINT1 P4HTM ZNF362 ENDOG NPR1 ADD2 RALY CHN1 MAP4K5 ASMTL SNW1 TAX1BP1 BLOC1S1 HAGHL VARS1 EXT1 DNAJB11 RAB35 RAD17 EIF4A3 EIF4EBP2 ODF4 LSM7 ATG2A NAB2 AWAT1 VPS37D TMPRSS2 SP1 SOX12 COMMD10 CHTOP MRPL55 PDIA4 RNF121 MED6 ZNF449 CD79B SLC25A20 RHOQ DYNLT2B RNF214 POLR3C PAIP2 CUL7 RPS27L MAP2K5 PPARGC1B NBEAL2 NACA YBEY IMMP1L PSMB10 KMT5C GRK2 UBAP2L ACTR2 VAT1 C1RL PIK3R5 RAC3 GP1BA BCL2L1 KPNA1 PDIA5 ELK1 ZNF205 DLG3 HNRNPF POLE4 PTPA EIF3K NMNAT1 ACTR8 PRKD3 TRIM8 MBD1 GRSF1 PLEKHH3 EIF2B5 RHPN1 SMG7 RARA AKR1C1 RPS10 NIT1 ING1 CEP57 HR ILKAP RIN1 AP1S1 VPS11 TMEM147 MTMR4 SYDE1 KCNN2 TOMM22 GIGYF2 TSHZ3 PSMB5 TSPYL2 SOX4 CYP27A1 CPEB4 PTP4A2 EZH1 PRPF18 DRG1 NENF DBP MSANTD3 KAT8 CCNC TPGS2 PRODH ZNF76 PPP1CA PHF10 PFKFB1 BIN3 CNOT1 NECAB3 BECN1 DLGAP4 CDK2 DCUN1D3 MLST8 SLC29A2 RPS21 INPP1 SNRNP35 TXNDC17 MRPL37 SLC16A8 PLK3 COL5A3 PNPLA8 TUSC2 NDUFB7 SLC25A14 NAAA GRB10 RPL3 AGBL5 ZNF654 NEK9 SYNCRIP VIRMA ERCC2 FCGR2C ITCH CACUL1 RRP1B CCT7 MRPL52 KDM3A DLG1 PSME2 TFIP11 BLMH ATP5MG HMGXB3 CREBRF SFN KDM1A FRMD8 HSPA12B MEIS2 EXOC7 NUP188 KDM2A DNAJC17 UBE2D3 IKZF4 IDH3G SLC25A6 RAB2B CSTF3 LMNB1 TNS2 ISCA2 MRO COMT TLK1 TNK2 TEX10 MED21 ZZZ3 ALKBH7 PIAS2 LAMTOR5 RAB2A ROMO1 PDS5A TRIM3 GRWD1 CPQ TUT7 ZNF865 NPEPPS IL34 SNRPC DUSP1 LZIC PTRH2 CELF4 UBE2J2 EEF2 RASA2 TNPO3 LINGO1 MOB3C CNOT6L DNAJC14 EIF5B MTAP CNOT2 PLRG1 DVL2 CALU EXOSC2 ATP5PD MRPL54 FBXW2 CDK5 LARGE2 ATP2B1 PTGR3 CISH POLR3K ATXN1L WWTR1 PDE5A HSPA4 ST13 ESS2 COPE DDX3X ING3 LRATD2 SNX1 VPS54 G3BP2 GPATCH2 DR1 MED7 CD1C GPANK1 AURKAIP1 LAMTOR1 VDAC1 TMEM63B SNRPB CECR2 PRPF6 PHETA1 PTPRN CD47 KRT8 PALM CCDC28B RASGRP2 RPL36AL PPP1R18 ZMAT4 ITPA MPP7 NGDN SET RAB6A ZNF618 SUPV3L1 TSC2 NAE1 PFDN5 NUPR1 RIDA ITGA6 LDHB MPP3 ABHD11 PPME1 ATXN7 LAMTOR2 RNF220 RBPMS AGPS USF2 ASPNAT DNAJC19 EPHB4 COXFA4 RCL1 MYL12A TRIM28 TEK BACE1 MTSS1 USP21 FRA10AC1 PTPN12 TOLLIP KANK1 FIP1L1 RPS27 WASHC4 BET1L RANBP3 RPS3 TRMT61A UBE2A PWP1 NSD1 SHMT2 SAP30L DCAF7 RPS7 ENY2 VPS25 MAP3K10 TUBG1 NEURL1B GPAA1 ZNF24 RPGRIP1L CIRBP MTREX EPS15L1 NONO UQCR11 EIF4E2 MUC6 PTPN11 TRMT2A MRPS15 TSC22D1 ECE1 MVK LRRC41 CDH24 COL13A1 KIF19 RPS14 CAMTA1 SNRPD3 TNFAIP1 FKBP4 ANP32B FUOM MGST3 PPM1J CLCF1 CTNNBL1 PDHB ZNF79 CLPP ATMIN SOCS7 RGMA NPAS3 SNX17 HDAC6 RPL11 SELENOW KDM4A QKI BAX DHX30 ZNF711 NAMPT EPHB1 CDC40 PAK4 FASTK WDR45 FURIN UROD DNM1L ZNF142 FOXO4 CHD3 DNAJC10 RRM1 MED12 HIC1 RGL1 YWHAQ LAMA4 BRMS1L APBB2 POLR2J RPS16 ASRGL1 MIER3 CSRP2 BTD CHRND RBM8A CDK4 TEF CSNK1E CDKN1C PPIH RNF38 ATAD2B TRAPPC3 CHAF1A GNB4 DCTN3 SLC25A36 DNTTIP1 TMEM126A FBXO6 NCOA6 FARSB SFPQ HNRNPR ATRAID ATG7 OXR1 HSD17B8 ATP1A1 RAB30 CUTA ERLEC1 DHPS MT1F TANK KRAS SMC1A DNAJC3 ZNF428 EIF6 SERHL2 CPTP PRPS1 CRELD1 TRIM59 ATRX SH3GLB1 SEC22B STRBP FLRT3 TOE1 ZNF576 ATXN7L3 FBXO5 RANBP2 EMC10 SMG9 ACAP1 USP38 LARP1 STC1 PAM ALDH1L1 PREP THTPA DEPP1 TCF15 RBM14 TCF21 CSF3 MCM5 MCEE ARHGDIA MEA1 CASKIN2 NR2C2AP GET3 NACC1 DALRD3 TERT PLOD3 NR2F1 MRPL42 NTAN1 NECTIN1 SVBP ZFAND3 GPBP1L1 GTPBP1 P2RX4 GLP1R MYBL2 SLC25A11 PPIL2 ATRN FAM120A LPAR1 DNAJC8 AIF1L PITPNM2 OCIAD1 BAZ2A FLI1 AARS2 ADCY4 PTPN6 MRPS10 PDE7A PNKP EXOSC5 EDC4 MGAT4B CHRNB2 PPM1G SAR1A PLXNA1 SS18 UBE2R2 EPS8 ING4 STIM2 NDUFA10 AAAS ZFP36L1 PRKAG2 ZNF385A BTG3 IGF1 HNRNPA0 GCDH GCN1 NSUN2 MUC4 RNF181 ZNF512B PHPT1 DOCK6 DDX46 SH2D4A NT5DC2 SIRT2 THRSP DDX6 MRPS34 LRRC4C ATP5MK CPSF4 E4F1 ZFAND5 ADRB1 SLC25A42 PEX16 PAM16 CACNA1I RAF1 EMC6 H2AJ MRPL14 DCAF1 ARF6 B4GALT3 TPM4 SNX12 NARF CUL5 PNMA3 ARL3 PRDM12 FES MAN2C1 CAPZB PIP4P1 ARNT TOX4 NDUFB11 FITM2 IQSEC3 RPUSD1 NME1 RPS15 NF2 AIFM1 HTR4 ZNF598 TFAM PPP2CA ID3 SCAND1 VWF TRIM27 ACHE STK16 RAB1B TP53I3 CCZ1 PNKD IPO13 HSPA14 USP54 MAPT PLXND1 DLG4 YIPF2 FUBP1 BCAP29 KMT5B SLC11A1 TBKBP1 USP2 TMEM223 MSH2 NACAD SOX13 INO80B PCDH7 TMEM132A INTS8 NDUFV1 SLC27A5 TCF20 TIMM23 KCNQ1 EXOC6B MALSU1 LEMD3 CAPRIN2 PRR13 UBQLN1 RLF ANKRD11 GALNT1 RAD54L2 CNOT3 PTTG1 ZDHHC13 UGGT2 TWF2 RPS23 WASF2 WDR26 MFF RPS24 ORMDL1 LRP8 TUT4 ST6GALNAC4 POLR2F RNF7 NOC2L LARP1B HNRNPA3 SUGP1 RDH8 TUBGCP2 KPNA4 TRIM45 MAPK14 OAZ2 PCMTD1 BCL9L PTPRS DOK1 LRPPRC ATP2A2 HMBOX1 STIP1 LMNA PRMT1 PRPF4 AMT FBXW11 COL11A2 ADAD2 SRPK2 CAPRIN1 CHD5 DTNA VTI1B SH2D1A TAGLN3 RNF111 TATDN1 AHCYL1 USP27X RFX1 MAPKAP1 ZNF827 MAGOH CC2D2A MAPK3 ST3GAL2 ADK NRDC PSMB8 NUP37 ZBTB1 STAT3 ATP6V1F BUD31 NR1H3 DEF6 SENP3 SKIL BPNT1 YAP1 GDF11 NDUFS3 SPPL2A MLLT1 RPL8 PHF20 MAPKAPK3 SSR4 BEX3 ARF5 COPS8 DENND4B NSMCE2 NDUFS7 AP1S2 GSPT1 DUSP19 MRPL22 POLR2I HIBADH ITPR2 PDIK1L RDX ARL6IP4 NLK MAP2K7 UBR2 CDK5R1 MKNK2 MSL1 DMAC2L LGALS1 APBA1 AMN EFNA5 CDC25A PLEKHG5 PBX2 RANBP9 PPWD1 PPP1R8 GLUL DPF2 PNMT UPB1 DDX54 PSMD2 DDO GOLGA2 YWHAH OSBPL6 SLC35B1 TFCP2 EML2 ALG5 RPS25 TRIO PRRC2A MDK ATP5F1A PRMT5 ELOB WT1 CCDC88A WDR62 MRPL27 L2HGDH FASN GTF2H4 SFTPC NR2F2 CNOT8 S100A16 PROX1 ATP6V1C1 NAGK CREBBP DDX50 EFNB3 NAA35 KLF12 UBE2D2 ETHE1 PBX1 GGA3 DEDD CDK10 CDK16 NAA38 SOX6 BAHD1 PPP3R1 TIGD5 ADSS1 HNRNPC RNASE3 RARG TRIB2 MSI2 MED17 TOR1A PCBP4 DPM3 CRYBG2 FRY TAB2 SEZ6L2 CCND3 MFAP2 UBE2Z STXBP2 ZC3H14 PPP1R3F PALMD XIAP PLXNA2 SART1 IMP3 MARK3 TXNDC11 ZNF710 USB1 EHD2
